Paper: PMC6932902
Gene lists read by software from the paper's tables and supplementary files (Rummagene). Names were converted to human gene symbols, whatever the organism studied; row order is not kept.

Column: aging-11-102538-s002..docx-0-Co-expressed_genes_determined_by_UALCAN
Caption: 100 and 200 co-expressed genes were obtained from UALCAN and GEPIA as listed in **Supplementary Table 3**
Genes (94): ADORA1 AMOTL2 ANO9 ANXA2 ANXA7 ANXA9 AOPEP ARL13B ARPC1B BAIAP2 BEAN1 BET1L BMAL1 CACNG4 CADM3 CAMK2G CASKIN2 CCDC85A CD151 CHRDL1 CHST11 CLDN15 CLIC5 CLSTN2 CRB2 CX3CL1 DENND1A DENND2B DIPK1A DNM3 DTX4 DUSP8 FNDC4 FRMD5 FST GDPD5 GNG12 IGFBP6 INF2 KIF21A KRT80 LMO1 LRRN4 MIA2 MRC2 MYADM NGFR OBP2B OLFML2A OXTR P3H2 PHOX2A PKP3 PLA2G7 PLCD3 PNPLA2 PRSS33 PXN RAB19 RAPGEF3 RASGRP4 RHOF RIC8A RNASEL S100A10 SCD5 SERPINA5 SERPINB5 SHISA4 SLC29A3 SLC48A1 SLC4A11 SMPD1 SPTAN1 ST6GAL2 TBC1D2 TGM1 TMEM150C TMEM255A TMEM9B TNNT2 TNS1 TNS3 TPRN TRIM36 UNC5B UPK3B VCL VSIG10L VSTM2L WNT10A ZBED2 ZMIZ1 ZNF488

Column: aging-11-102538-s002..docx-0-Co-expressed_genes_determined_by_GEPIA
Caption: 100 and 200 co-expressed genes were obtained from UALCAN and GEPIA as listed in **Supplementary Table 3**
Genes (144): ADORA1 AHNAK AJAP1 AKR1C8 AMOTL2 ANO9 ANXA2 ANXA7 ANXA8 ANXA9 ARL13B ARPC1B ASIC2 B3GALT2 BAIAP2 BCAR1 BCL2L1 BEAN1 BET1L BLCAP BMAL1 BPIFA2 C10orf53 CACNG1 CACNG4 CADM3 CALCOCO1 CAMK2G CASKIN2 CAVIN1 CCDC85A CCDC9B CD151 CDK15 CELSR2 CHRDL1 CHST11 CLDN15 CLEC4M CLIC5 CLSTN2 CRB2 CRIM1 CT45A8 CT45A9 CTIF DENND2B DIPK1A DNAJC5G DNM3 DTX4 EHD1 EPHA2 EXTL1 FAM180B FNDC4 FSCN2 FSTL3 GDPD5 GNG12 GPR45 GRM2 HFM1 HPX IGFBP6 INF2 ITGA3 KCNB1 KCNV1 KIF21A KRT80 LAYN LRRN4 MAGEB3 MYADM MYOF NACC2 NBL1 NCOR2 NCS1 NKX2-8 OLFML2A OR9G1 OXTR PDLIM2 PKP3 PLA2G7 PLEKHA7 PNPLA2 PPL PRSS33 PSAP PXN RAB19 RAPGEF3 RARG RASGRP4 RHOF RIC8A RIPOR1 RNASEL S100A10 SCD5 SCRG1 SEC24C SERPINA5 SERPINB5 SFXN3 SHISA4 SLC13A2 SLC25A22 SLC29A3 SLC48A1 SLC4A11 SLC6A3 SMPD1 SORBS1 ST6GAL2 TARM1 TBC1D2 TFG TGM1 TGM2 TMEM120B TMEM255A TMEM9B TNNT2 TNS1 TNS3 TPP1 TPRN TRIM36 TUBB6 UNC5B UPK3B VCL VSIG10L VSTM2L WNT10A WSCD2 ZBED2 ZMIZ1 ZNF365 ZNF385B

Column: aging-11-102538-s001..docx-0-Upregulated_DEGs_in_advanced_ovarian_cancer_samples
Caption: and downregulated in advanced ovarian cancer samples compared with early ovarian cancer samples, respectively (**Supplementary Table 2**)
Genes (902): AADACL2 AADACL4 ABCA6 ABHD1 ABRAXAS1 ACKR3 ACSM5 ACSS3 ACTA2 ACTG2 ADAM12 ADAM19 ADAM8 ADAMDEC1 ADAMTS2 ADAMTSL1 ADARB1 ADGRE5 ADGRG2 ADGRL2 ADIPOQ ADRA1B AEBP1 AFAP1L2 AFF3 AGBL1 AGXT AK5 AKAP17A ALDH1A3 ALDOC ALOX5AP ANG ANKH ANTXR1 ANTXR2 ANXA13 APLN APOA1 AQP9 ARAP3 ARFRP1 ARHGAP6 ARHGEF10 ARHGEF2 ARID4A ARL13B ARL4C ARL6IP6 ARMCX1 ASMT ASPA ASPRV1 ATAT1 ATOH8 ATP11B AXIN2 AXL BAG2 BAZ2B BBS9 BCL2L2 BDKRB1 BEND6 BEX2 BHLHE41 BMAL1 BMI1 BMP15 BMP2K BMP4 BNC2 BRD4 BST2 BTG3 BTN1A1 C19orf12 C1QL4 C1QTNF2 C1QTNF3 C1QTNF5 C1R C1S C22orf23 C3 C5orf46 C8orf58 CALD1 CALHM2 CASD1 CAV1 CAVIN1 CCDC102B CCDC3 CCDC6 CCDC80 CCDC82 CCDC88A CCL11 CCN2 CCN4 CCNA2 CCND2 CCNT2 CD109 CD200R1 CD86 CD99 CDCA7L CDH11 CDH2 CDH23 CDK14 CENPQ CEP120 CEP170 CEP41 CFL2 CGREF1 CHD9 CHEK1 CHL1 CHN1 CHRM3 CHRNA1 CHSY3 CIART CIMAP1A CIP2A CKLF CKS1B CLDN16 CLDN18 CLEC2B CLEC4A CLGN CLIC2 CLIP3 CLMP CLN5 CLN8 CNN1 CNOT9 CNRIP1 COL10A1 COL11A1 COL12A1 COL16A1 COL1A1 COL1A2 COL3A1 COL5A1 COL5A2 COL6A1 COL6A2 COL6A3 COL8A2 COPZ2 CORIN COX7A1 CPE CPQ CPTP CRABP2 CRADD CREB3L3 CRISPLD1 CROT CRYAB CSGALNACT2 CT47A11 CTHRC1 CTSK CUTC CXCL12 CXCR4 CYB5D1 CYP11B2 CYP27A1 CYP2U1 CYP7B1 DAB2 DACH1 DACH2 DACT1 DACT3 DAPL1 DAW1 DAZL DCAKD DCHS1 DCN DDR2 DEPDC7 DES DGKB DHDDS DIDO1 DKK2 DKK3 DLL4 DMRTB1 DNAJB4 DNAJC27 DOCK4 DOK5 DPAGT1 DPT DPYSL3 DSC3 DTNA DUSP11 DYNC2H1 DZIP1 DZIP3 ECM1 EDEM3 EDIL3 EDNRA EDNRB EDRF1 EEF1AKMT2 EFEMP2 EFHB EFNB2 EGFL6 EGR2 EIF5A2 ELN EMILIN1 EMX2 ENOX2 ENPP1 EPB41L3 EPHA4 EPHB6 EPM2A ERG ERO1B ERRFI1 ETV1 EVA1C EXTL2 F10 FAM110B FAM178B FAM181A FAM227A FAM50B FAM76B FAM9C FAP FAT2 FBLN1 FBN1 FBXL3 FBXL7 FBXO32 FCGR2B FEM1B FEM1C FEZ1 FEZF1 FGFBP2 FGFRL1 FGGY FHL1 FIGN FIGNL1 FILIP1L FLI1 FLNC FLRT2 FMNL1 FMOD FN1 FN3K FNDC5 FOXA2 FOXP4 FPR3 FRAS1 FST FSTL1 FSTL3 FUNDC2 FXYD1 FXYD5 FYN FYRD1 FZD4 FZD6 FZD7 GAB2 GABRR1 GALNT13 GAS1 GAS2L3 GAS6 GASK1B GATA6 GCKR GEM GET1 GFOD1 GFRA1 GJA4 GJA5 GJB2 GJC2 GLT8D2 GM2A GMCL1 GNA13 GNA15 GNB1 GNG12 GNG7 GP1BA GP5 GPR137B GPR176 GPR183 GPR19 GPR34 GPRASP2 GPX8 GRB10 GREM1 GRPR GSDME GSN GSTT2 GTF2IRD2 GYPC H4C7 HACD4 HAND2 HAS1 HAS2 HAVCR1 HBB HCN4 HEG1 HEPH HEYL HHEX HIC1 HIGD1B HIKESHI HMGN5 HOPX HRK HSD17B11 HSD17B14 HSD3B1 HSF2BP HSPA12B HSPA13 HSPA6 HSPB2 HSPB8 HTR2C HTRA3 HYCC1 ID3 IFT46 IGDCC4 IGF1 IKZF4 IL16 IL20 IL34 IMPA1 INHBA IRAG1 IRF8 ISLR ITGA1 ITGA11 ITGAV ITGB1BP1 ITGB5 ITPR1 JAM2 JAM3 JHY JPH2 KANK2 KCNAB1 KCNE4 KCNF1 KCNH8 KCNJ8 KCNN3 KCTD12 KIF1B KIF26B KIF3C KIFAP3 KLF12 KLF2 KLHL6 KPNA3 KRT14 KRT2 KRTAP9-9 L3MBTL1 LAIR2 LAYN LCT LDB2 LFNG LGALS1 LGALS2 LGR6 LHFPL1 LHFPL6 LHX4 LIG4 LIMS2 LINGO2 LIX1L LMCD1 LOXL1 LOXL2 LRIG1 LRMDA LRP2 LRRC14 LRRC34 LRRTM1 LRTOMT LTBP2 LTBP4 LUM LXN LYPD1 MACROH2A2 MAD2L1 MAEL MAF MAFB MAGEH1 MAP7D3 MAPK8 MAPK8IP1 MARCKS MARCO MAT2B MATN2 MB21D2 MBD3L1 MBNL2 ME3 MEDAG MEF2C MEI1 MEIOB MEIS2 METRNL METTL16 MFAP2 MFAP4 MFN1 MICA MILR1 MKRN3 MLLT10 MMD MMP11 MMP16 MMP19 MMP2 MMP23B MMRN1 MN1 MORC1 MOSPD2 MPDZ MPP4 MRGPRF MRGPRX2 MRTFA MS4A1 MS4A7 MSANTD2 MTCL2 MTDH MXRA8 MYADM MYBL1 MYL9 MYO1B MYOT N4BP2L1 NAALADL1 NAIP NAP1L3 NAPB NBL1 NBPF14 NCF2 NCR2 NDN NEGR1 NEIL3 NEK1 NEK7 NES NEU3 NEUROD1 NEUROD4 NFIA NFIB NID2 NKAIN2 NKD1 NKIRAS1 NLRC4 NLRP7 NMT2 NOX4 NPAS3 NPAT NPHP1 NPR2 NPTN NR1D2 NR2F1 NR3C1 NR4A2 NREP NRP2 NTM NUFIP1 NXPE3 OAT OLFML2B OLFML3 OPN1MW OR11G2 OR13C4 OR1A1 OR1J4 OR1S1 OR2T10 OR5D14 OR5P2 OSM OXCT1 OXTR P2RY10 PABIR2 PACRGL PALLD PALM PALMD PAM PAQR3 PARG PARL PARP15 PCDH18 PCDHB10 PCOLCE PCOLCE2 PDGFD PDGFRA PDGFRB PDGFRL PDIA5 PDLIM2 PDLIM3 PDPN PEA15 PECAM1 PER3 PEX2 PGAP1 PGBD1 PHF1 PHF14 PHLDB1 PHLDB2 PHTF2 PICALM PIEZO2 PIN4 PIP4P2 PITPNM3 PKIA PLA2G4A PLAU PLAUR PLCB2 PLCXD1 PLIN2 PLOD2 PLPPR4 PLSCR4 PLXNA2 PMP22 PNLIPRP2 PNMA2 PNMA3 PNOC PODN POGLUT2 POM121 POSTN POU4F3 PPFIA2 PPP1R12A PPP1R14A PPP2R2B PPP3CC PRDM2 PRDX3 PRELP PRNP PROCR PROS1 PRPS1 PRSS23 PSAP PSMA8 PTGDS PTGER4 PTN PTPN20 PTPRG QKI RAB11FIP2 RAB28 RAB31 RAB32 RAB33A RADIL RADX RANBP6 RAP1GDS1 RASGRF2 RASSF2 RBM11 RBM38 RBM7 RDX RECK RECQL5 REG3G REXO2 RFXAP RGCC RGS1 RGS16 RGS2 RGS22 RGS4 RGS5 RIMS3 RIN2 RIN3 RNASE3 RND3 RNF32 ROBO2 ROBO3 ROR1 RORA RPS4Y1 RPS6KA3 RPTN RUBCNL RUNX1T1 S100A2 S100A3 S1PR1 SACK1D SACS SARAF SATB1 SCN2B SCN4B SDHAF3 SDHD SEC23A SEC24D SELENOM SELENOT SEMA3A SEMA3E SEMA3F SERPINB6 SERPIND1 SERPINE2 SERPINF1 SESN3 SETD7 SEZ6L SFRP2 SFRP4 SGIP1 SH3BGRL SH3D19 SH3PXD2B SI SIRAL1 SKAP2 SLC16A12 SLC1A1 SLC23A2 SLC25A24 SLC25A27 SLC29A3 SLC2A12 SLC2A5 SLC2A9 SLC30A8 SLC34A1 SLC35B3 SLC39A14 SLC46A2 SLC4A5 SLIT2 SMAD4 SMAD7 SMAP1 SMIM3 SMPDL3A SMURF2 SNAI2 SNCG SNIP1 SNX16 SNX18 SNX19 SOCS5 SPARC SPARCL1 SPATS1 SPOCK2 SPON2 SPRED1 SRGN SRI SRP9 SRPRA SRPX SRPX2 SRSF8 SSPN SSTR5 SSUH2 SSX5 ST3GAL1 ST3GAL5 ST6GALNAC2 ST6GALNAC5 STAMBPL1 STEAP1 STEEP1 STRN STXBP5 SULF1 SYNC SYNDIG1 SYNE1 SYNPO TAF1A TAF2 TAGLN TAS2R7 TBC1D8B TBPL1 TBX2 TBX3 TCEAL7 TCF21 TCF4 TCFL5 TDO2 TEK TENM3 TEX29 TFEC TGFB1I1 TGFB3 TGFBI TGM1 THBD THBS1 THBS2 THNSL1 THY1 THYN1 TIAM2 TIMP3 TLCD5 TLE4 TLR1 TM4SF1 TMC2 TMEM135 TMEM14A TMEM158 TMEM182 TMEM190 TMEM200A TMEM204 TMEM217 TMEM243 TMEM35A TMEM45A TMPO TMPRSS11A TMPRSS11D TMPRSS5 TMPRSS6 TNC TNFRSF8 TNFSF4 TOX TP53AIP1 TPM4 TRAM1L1 TRIM37 TRIM58 TRNT1 TRO TRPC3 TRPC5 TRPC6 TRPV3 TSC1 TSC22D3 TSHZ3 TSPAN19 TSPYL5 TTC28 TTL TTR TUBB2A TUBE1 TXNRD1 UBA3 UBE2E2 UBE2J2 UGT2A3 UNC5B UTP25 VAMP3 VAMP4 VCAM1 VEGFC VEZF1 VGLL3 VIM VIRMA VPS26A VPS50 WDFY1 WNT11 WNT2 WT1 XPR1 YTHDF3 ZBED2 ZBED8 ZC2HC1A ZCCHC24 ZCCHC3 ZDHHC2 ZEB1 ZEB2 ZFAND1 ZFP42 ZFPM2 ZIC5 ZMAT3 ZMIZ1 ZMYM6 ZNF175 ZNF202 ZNF25 ZNF285 ZNF300 ZNF318 ZNF404 ZNF449 ZNF454 ZNF461 ZNF521 ZNF550 ZNF551 ZNF556 ZNF559 ZNF608 ZNF684 ZNF75D ZNF771 ZSWIM1

Column: aging-11-102538-s001..docx-0-Downregulated_DEGs_in_advanced_ovarian_cancer_samples
Caption: and downregulated in advanced ovarian cancer samples compared with early ovarian cancer samples, respectively (**Supplementary Table 2**)
Genes (197): ACE2 ACSBG1 ACSM3 ACTRT2 ADGRF4 AGR2 AK7 AKNAD1 AMIGO1 ANK1 AOC1 ARRDC4 ARSL ART3 ATOH1 ATP2B3 ATP6V1C2 B3GNT4 B3GNT7 BCO1 C3orf49 CA12 CAPN13 CD177 CDH10 CDH16 CEACAM1 CELF3 CEP44 CFAP47 CHIA CLEC4F CNDP1 COL25A1 COLEC11 CPAMD8 CRYM CSHL1 CTAG1A CX3CL1 CYP2C18 CYP2C9 DCD DDX4 DLX6 DNASE1 DPPA2 DPYSL5 DSEL EEF1A2 ENTPD5 EPS8 ERI2 ERVMER34-1 F2 FAM3D FAXDC2 FBXO27 FCN2 FIGLA FKBP5 FOXC1 FXYD2 G6PC1 GAL3ST1 GALNT4 GDA GFRA4 GJC3 GLYATL2 GPR68 GPR78 GSG1L GUCA2B HECW2 HGD HOOK3 HORMAD2 HOXC11 HSD17B2 HSPB9 IDO1 IGFBP1 IGSF1 IL17C IL22RA1 IL25 IPMK KCNG2 KCNQ2 KLB KRT5 KSR1 LCN2 LEFTY1 LIPG LNX1 LRRC19 LY6D MAGEA6 MAGEB2 MAP2K5 MAP2K6 MC4R MGAT5 MOGAT1 MUC13 MUC2 MUC7 MYH6 MYO1A NAPSA NCOA7 NKAIN4 NKX2-8 NKX6-2 NLGN4Y NMNAT2 NOS1 NOS2 NRXN3 OR10K2 OR3A3 OTP OTX1 PAGE1 PCSK9 PDE11A PDE7B PDZK1IP1 PGCKA1 PIGR PIK3R3 PITX1 PKP1 PLA2G10 PLA2G4F POU3F1 PRODH PROM1 RAB11FIP2 RBP4 RDH12 RGS6 RHOV RHOXF1 RLBP1 RNF186 RPRD1B RUBCNL RXFP1 S100P SAA1 SAA2 SAA4 SCG3 SCNN1G SDE2 SEMA4G SEMA6A SFN SFTA2 SIM1 SIX6 SLC18A1 SLC38A3 SLC3A1 SLC44A3 SLC6A20 SMPD3 SPATA13 SPTB ST6GALNAC2 ST6GALNAC5 STYK1 SYBU TAS2R38 TEX47 TFAP2B TFCP2L1 TGM3 TGM7 TLCD4 TLX3 TMIGD2 TMPRSS11A TMPRSS11D TRIM51 TUBAL3 USP43 VAX2 VGF VSTM2A WDR87 XAGE2 XAGE3 ZPBP
